Paper: PMC10052300
Source: Rummagene, which extracts columns of genes from supplementary tables. Genes are given as human symbols even where the study used another organism, and not in the table's order.

Column: viruses-15-00590.nxml--Cytokine
Caption: The means and standard errors of all other chemokines and cytokines are reported in **Table 2**  Means ± SEM of chemokines and cytokines not significantly altered by Tat or morphine in this studyCytokine (pg/mL)CCL2CCL4CCL5CCL11CXCL1G-CSFGM-CSFIL-1αIL-1βIL-2IL-3IL-9IL-12 (p40)IL-12 (p70)IL-17AIL-5IL-13
Genes (15): CCL11, CCL2, CCL3, CCL4, CCL5, CXCL1, IL10, IL13, IL17A, IL2, IL3, IL4, IL5, IL6, IL9

Column: viruses-15-00590.nxml--Unnamed_0
Genes (11): CCL11, CCL2, CCL4, CCL5, CXCL1, IL13, IL17A, IL2, IL3, IL5, IL9
